Source: Rummagene, which extracts columns of genes from supplementary tables. Genes are given as human symbols even where the study used another organism, and not in the table's order.

Genes (12): OSBPL9, CCNB1, FADS1, CDK1, SLC2A1, CCNA2, SLC2A3, LIPE, SLC9A1, MSMO1, FABP4, CCND1
Column: 12964_2023_Article_1155.nxml--Unnamed_0
Caption: RNA was used for the reverse transcription reaction (0.5 µg from CRC cells or **1**)  Sequences of utilized primersAbbreviationAdipocyte primersEeF2FABP4LIPEPPARγResistinSC4MOLPerilipin 2OSBPL9FADS1MCT1NHE1Glut1CRC cell primersGLUT1GLUT3CCND1CCNA2CCNB1CDK1

Genes (13): FADS1, SLC2A3, CCNA2, LIPE, CCNB1, MSMO1, CDK1, FABP4, OSBPL9, SLC2A1, HPRT1, SLC9A1, CCND1
Column: 12964_2023_Article_1155.pdf-2-Gene

Paper: PMC10265888
